Paper: PMC5027081
Gene lists read by software from the paper's tables and supplementary files (Rummagene). Names were converted to human gene symbols, whatever the organism studied; row order is not kept.

Column: 12917_2016_Article_836.nxml--Gene
Caption: known oncogenes and tumor suppressor genes that met two of the three following criteria: (**1**)  BAC clones from CHORI-82 dog library selected to represent 20 cancer-related genes for FISH analysis. Chromosome locations based on the CanFam2 genome assembly are notedBCL11BIGHVEGFACCNCFOXO3ACDKN2AMYCKITCDK6EZH2MYCBP2FLT3PTENHEY1E2F5NFKB2ERGMLLT2CD83DEK
Genes (20): AFF1, BCL11B, CCNC, CD83, CDK6, CDKN2A, DEK, E2F5, ERG, EZH2, FLT3, FOXO3, HEY1, IGH, KIT, MYC, MYCBP2, NFKB2, PTEN, VEGFA

Column: 12917_2016_836_MOESM1_ESM.xlsx-Supp_1_CGC_aCGH-Unnamed_2
Genes (172): ABI1, ACKR3, AFF1, AKAP9, AKT1, ALDH2, ARHGEF12, ARID2, ARNT, ASPSCR1, ATF1, ATM, BAP1, BCL11B, BCL6, BCL9, BIRC3, BRAF, BRCA2, CBL, CBLB, CCND2, CCND3, CCNE1, CDC73, CDK4, CDK6, CDKN2A, CDX2, CEBPA, CHCHD7, CHEK2, CHIC2, CHN1, CLTCL1, COX6C, CREB3L2, DAXX, DDIT3, DDX10, DDX6, DEK, DICER1, EIF4A2, EML4, ERC1, ERCC3, ERCC5, ERG, ETV1, ETV5, ETV6, EWSR1, EXT1, EZH2, FANCD2, FANCE, FCRL4, FGFR1, FGFR2, FIP1L1, FLT3, FOXO1, FOXO3, FOXP1, GAS7, GNAS, GOLGA5, GPHN, H3-3A, H4C9, HEY1, HMGA1, HNRNPA2B1, HOOK3, HOXA11, HOXA13, HOXA9, HOXC11, HOXC13, HOXD11, HOXD13, HSP90AA1, HSP90AB1, IL2, IRF4, JAZF1, KAT6A, KAT6B, KDM5A, KDR, KIAA1549, KIF5B, KIT, KMT2A, KMT2C, KRAS, KTN1, LCP1, LHFPL6, LPP, LRIG3, MECOM, MET, MITF, MLLT10, MLLT11, MN1, MUC1, MYC, NACA, NCOA2, NDRG1, NF2, NFE2L2, NFKB2, NKX2-1, NOTCH2, NRAS, NSD3, NTRK1, PAFAH1B2, PAX8, PBRM1, PCM1, PCSK7, PDE4DIP, PDGFRA, PER1, PHOX2B, PIM1, PLAG1, POU2AF1, POU5F1, PRCC, PRDM1, PTEN, PTPN11, RABEP1, RAD51B, RALGDS, RAP1GDS1, RB1, RECQL4, RUNX1T1, SDHD, SEPTIN5, SOX2, SRGAP3, SRSF3, SUFU, TCEA1, TCF7L2, TCL1A, TENT5C, TET2, TFEB, TLX1, TP53, TPM3, TRIM27, TRIM33, TRIP11, TSHR, TTL, U2AF1, VHL, VTI1A, WRN, ZBTB16, ZMYM2, ZNF384

Column: 12917_2016_836_MOESM1_ESM.xlsx-Supp_3_Top_50-Unnamed_1
Genes (64): ABLIM1, ADGRL2, ALX1, ANXA9, BIRC3, BTK, CCL2, CD37, CD38, CD3E, CDO1, CLEC12A, CLEC2D, CR2, CTSZ, CXCL10, CXCL8, DDX43, EPSTI1, GLIPR1, GOLM1, GSPT2, GTSF1, HLA-DMA, HLA-DQA1, HLA-DQB1, HLA-DRB1, HORMAD1, HSPB1, IDO1, IFNGR2, IL18, IL26, KMO, LAPTM5, LGALS3, LTB, LYPD1, LYSMD2, LYZ, MAGEB1, MMP9, MS4A1, NCF2, NKG7, PARD3, PDK1, PRKCQ, RASGRP2, RNASEL, S100A10, S100A6, S100A8, S100A9, SELL, SMPDL3A, SNAI2, SORL1, SPATS2L, SRGN, STK26, TPM4, TRIM22, VAMP8
